Paper: PMC3806867 (part 2 of 2)
Gene lists read by software from the paper's tables and supplementary files (Rummagene). Names were converted to human gene symbols, whatever the organism studied; row order is not kept.

Column: pone.0077232.s004.xlsx-VENNTURE_gene_list_DOWN-2
Genes (118): EXOSC6, SRPRA, SLC30A1, ARHGDIA, AIMP2, TAX1BP3, DPP3, SPHK1, SLC35C1, DUS3L, BRMS1, PSMD8, ARPC4, C12orf57, SLC10A3, ALDH16A1, CNPY2, EIF4E2, SLC2A8, RCE1, LAMTOR1, TCTA, LAGE3, SFXN4, F8A1, MFSD12, C1orf53, R3HCC1, BRF2, FAAH, COMMD9, C1orf122, POLR2C, PLAUR, OASL, AAR2, KEAP1, ADRM1, RNF121, ATF5, TMED9, BLOC1S4, GAD1, CD2BP2, ZNF593, CYB5R1, ZDHHC3, ATOX1, STX5, TMEM138, CKLF, CPA4, MAGEA6, ENSA, AP2M1, GGCX, ZSWIM1, FOXRED2, MRPL49, RNH1, TUBA4A, UQCRQ, HRAS, E2F2, PKM, DNPEP, PCDHB2, MRPL17, UCKL1, FADD, TMEM127, WDR83OS, USF1, GSTP1, MRPL27, CCDC97, ABCB9, USP5, TMEM222, DMAP1, DUSP23, PRR5, COA3, COMMD4, PSMB5, WDR55, MEA1, PRDX4, IRF3, POLE4, RPS6KB2, PAGR1, RNASEK, SLC35F6, DMAC2, ICAM3, ID3, ZNF511, MUL1, INTS5, GPX3, TMX2, MED22, MGST2, TEX264, APP, SLC38A12, NOL6, NDUFB2, DNLZ, HOMER3, SAMD4B, PRADC1, CDC42EP1, FLAD1, GATD1, CRISPLD2, PSEN2

Column: pone.0077232.s004.xlsx-VENNTURE_gene_list_DOWN-3
Genes (8): SOCS3, SPRED2, FLII, ARL2, ENTREP3, HSD3B1, GTPBP6, PPP1R14B

Column: pone.0077232.s004.xlsx-VENNTURE_gene_list_DOWN-4
Genes (27): CDCA5, CAV2, PRR11, RPS5, CDT1, AHNAK, PCBP2, CHPT1, MT1X, TUBB6, CENPW, KIAA1549L, TMEM14A, CCNF, TGFB1I1, RPL10A, EGFR, TROAP, SUV39H1, RUNX3, EEF1G, OXTR, HAND1, KIF2C, GAPDH, ANXA5, GTPBP3

Column: pone.0077232.s004.xlsx-VENNTURE_gene_list_DOWN-5
Genes (272): RAB35, NDUFS7, CTSH, NEURL3, MOGS, NR1H3, SOX15, GATB, SNRPA, MLST8, HDHD5, INTS11, HBQ1, ATP6V0E2, EPDR1, PELP1, KHSRP, CDK2AP2, DCAF7, AVPI1, PTDSS2, GEMIN4, ALKBH2, ACOT8, WDR4, IL4R, GMDS, ARHGEF19, RPS9, SGTA, POLR1C, ATF4, HDGF, FKBPL, CBX6, NOSIP, MICB, NOMO1, CMTM7, NPTX1, TJAP1, HAUS7, MRPL43, TMEM125, GRB7, TTI2, PKDCC, MRPL22, MAPKAPK3, PLEKHF1, CABLES1, RAVER1, NOMO2, USF2, PLAC8, POLRMT, TBL3, SDHB, C1orf159, POLE, FOXF2, SLX9, ZNF488, DIPK1B, MPRIP, CIAO2B, SNU13, ABI2, PPT2, RPS7, GAR1, TPST2, DHX37, ABHD8, TBC1D10B, COX7A2, PGAM5, NOP2, NOP10, DLST, EGFL7, MTX1, B4GALT3, LIPG, RRP7A, ETFB, POLA2, TIMM44, GALNT14, CNIH4, STOML2, DHCR24, NCOR2, RARRES1, CDK5RAP1, EMP1, CNNM3, LSM7, RPL12, TPRA1, SYTL3, DAD1, SACK1A, ATP5MC2, ACOT7, HDDC3, PPP2R2C, NXT1, FGD3, NANS, MRPL34, MID1IP1, ABTB2, TOMM22, TSEN54, LIPE, SNRPG, TBX2, ADAP1, BCL9L, GTF3C5, KLHL29, POLR2F, CCT7, PMPCA, HYAL3, POLD1, ABTB3, ITPRIP, NSDHL, POLR3K, WDR18, SIRPA, SULT1A3, KLRG2, AEN, KIAA2013, METRN, UBALD1, BATF, TMEM40, ZNF282, SHPK, RHBDF2, ZNHIT1, P2RY6, SH2B3, PROSER2, ACP6, AKR1B1, ZNF581, CCT3, MVD, SZRD1, ST3GAL4, GET4, ALDH1A3, RAB17, ASNS, ELFN2, FAM174B, PSAT1, VGLL1, FASN, SLC45A3, STAP2, RPS26, HSPB8, MRM3, TRMT1, QSOX2, FLYWCH2, MOCOS, CCDC124, PPIE, DEDD2, BUD23, CTU2, NACC2, UBQLN4, MRPL14, RECQL4, NTHL1, PSMB2, ERP29, IMP4, CYSRT1, LSM4, ANKRD54, LAMTOR4, STX10, ADA, SDHAF1, C19orf53, SCAMP3, SUSD3, FGFR4, AGTRAP, SLC30A3, F12, SLX1A, GADD45B, PIM1, ITPK1, INSYN1, TICAM1, BCL2L12, IFNLR1, RNASEH2A, HOXC13, UBALD2, MRPL23, ARAP3, DHRS13, RNFT2, ITGA5, NUBP2, COASY, ST3GAL1, LSM2, RPL23A, ZNF296, TMEM11, SLCO4A1, RNF5, PFDN1, SYNE4, CHST15, MRPL16, TUBG1, GATA2, BCAT2, RASSF5, RUVBL1, WRAP53, NDUFAB1, PIH1D1, OGFOD3, PPP1R26, RPP21, RPL13A, NDUFA7, EPOP, TSSC4, NEURL1, ELF3, CXCL16, SLC25A6, FKBP1A, ASMTL, HAX1, TMEM9, TIMM17B, GPN2, ALG3, CAPG, ACTRT1, BLCAP, SLC25A23, ARMC7, ERF, S100A14, NOP16, ENTPD6, LONP1, DCPS, MEN1, NDUFC1, FAH, GPI, NME1-NME2, HSPBP1

Column: pone.0077232.s004.xlsx-VENNTURE_gene_list_DOWN-6
Genes (134): SCARA3, ZDHHC5, DGCR2, TP53I13, ATP13A1, LGALS3BP, GPRIN2, LRFN3, ACP2, KLK7, TMEM250, PTMS, KCNN4, ISG15, CLCF1, HLA-A, KRT16, UQCRC1, RNF167, SCAND1, SLC39A3, ZBTB9, PLOD1, CLN3, RHOC, NAXE, PAQR4, CSRP1, CHPF2, TAGLN2, ACKR3, PLAU, CYB561, TPCN2, VPS28, EPHX1, TLCD1, CD63, ARF5, TMEM132A, SPSB2, AGRN, PTK7, MYL9, H2AJ, R3HDM4, UNC93B1, ATP13A2, PSENEN, SLC12A9, TMEM175, CLCN7, MAN1B1, HLA-E, PIGT, TRAPPC5, CD151, HLA-F, LPAR2, CRIP1, HPS6, GRINA, PGAP3, STIM1, ISOC2, TMEM179B, SGSH, SURF4, CD9, SERPINH1, CLIC3, PRRG2, PLXNB2, CST6, IFI6, C1QTNF6, HFE, CYBC1, LFNG, CTSA, FBLN2, TINCR, PEX16, TMEM185B, ATP6AP1, ADGRG1, GBA1, TMEM115, TMEM184B, VWA1, CENPB, TM9SF1, EPHB4, ABCD1, PMEPA1, OXLD1, MUC16, CYB5R3, HACL2, LSR, HDHD3, SURF1, CANT1, SEC61A1, TMEM150A, POR, LMF2, GSDMD, GLMP, TIGD5, BCAP31, CNPPD1, SSR4, FBLN1, HES4, TRIM47, AURKAIP1, PAQR7, SLC35B2, ZNHIT2, WLS, GRN, ABCB6, LRFN4, SELENON, SLC35H1, BOK, YIF1A, CTSD, AGPAT2, IFITM3, FBXW5, NBL1, CD276

Column: pone.0077232.s004.xlsx-VENNTURE_gene_list_DOWN-9
Genes (56): ERCC1, NPDC1, MB, LGMN, PHC2, ATP5F1D, TST, NIBAN2, AIP, CNOT3, GIPC1, DPP7, DHRS11, GJB4, DHPS, PRSS8, MGAT1, TRIB3, ADAMTSL4, SREBF1, FCHO1, DBNDD1, SLC37A4, GSTT1, TMEM187, PSMB9, MAP2K2, TMBIM1, TRAF7, APOBEC3B, DHRS3, INTS1, GALNS, ADAM8, LRP5, HCAR1, PITPNM1, SCNN1A, RAB34, COMTD1, JPH2, DNPH1, MAP7D1, ASF1B, RNF181, MAF1, PKN1, ABCA2, DGAT1, OAF, NICOL1, FUT3, HRK, GPT2, CST3, SLC33A2

Column: pone.0077232.s004.xlsx-VENNTURE_gene_list_DOWN-11
Genes (8): ANAPC15, ANXA8, GJA3, FAM25C, VGF, FAM25G, H4C3, CDC25B

Column: pone.0077232.s004.xlsx-VENNTURE_gene_list_DOWN-12
Genes (159): NCCRP1, CSNK2B, NDUFB8, SLC61A1, FASTKD4, SLC35E4, ATP5MJ, NAA10, UBL5, TRAPPC2L, PQBP1, ALG1, URM1, HSF1, UQCR10, C6orf132, FAM174C, MRPS18A, KLK6, EMC9, YDJC, ATP6V0C, MRPL38, PRPF19, PIERCE1, RRP1, HM13, MICOS13, RPS19BP1, B9D1, P2RY2, UQCC4, LYPD3, NDUFB11, COPS6, TMEM160, SNRNP25, MRPL55, COX14, ITPA, DCTPP1, MAGEA12, EGLN2, NTMT1, WNT7B, PRMT2IP, METTL1, TMEM208, ELOF1, SDF2L1, BLVRB, EXOSC4, MRPL24, MLF2, MIGA2, IFI30, S100P, FIS1, MPDU1, FAU, REEP4, MRPL28, DYNC2I2, MRPL20, EMC6, RPP25, ANKRD39, ADGRL1, RAB1B, PSMG3, AK2, ST6GALNAC4, CTNS, EEF2KMT, PCBD1, SLC5A6, CLN6, ARMC6, CCDC167, RPL13, SMUG1, SLC48A1, HMOX1, TUBB4B, FARSA, RHOG, RRP7A, EMG1, RPL29, CYB561D2, LSM10, SLC25A10, TRMT112, ATP6V0D1, SCO2, MRPL58, RAB5C, DRG2, RPL34, ATP5MF, BOLA2, HIP1R, SSNA1, DHX30, MRPS34, NAPRT, DESI1, BANF1, VPS25, SLC7A5, NSUN5, POP7, MCAT, SDSL, FDX2, ECE2, RPUSD1, BLOC1S1, LRPAP1, DDT, KLK3, MRPL54, HSD17B10, TIMM10, GPS1, POLR2L, MRPS11, EIF6, UBIAD1, PHF5A, PUSL1, DDX56, DPH2, FBXO6, DPAGT1, NME2, CIAO3, DOLPP1, NHP2, MTFP1, TAF15, UQCC3, SNRPC, COMMD5, PRELID1, SMAGP, FHOD1, PAXX, GRWD1, MRPL4, PTGES2, NDUFA9, NCAPH2, DDA1, PSMB3, ELP6, DDRGK1, SF3B5, WDR46

Column: pone.0077232.s004.xlsx-VENNTURE_gene_list_DOWN-13
Genes (39): ATL3, CAVIN1, JUN, MT2A, IMPDH2, BIRC5, TGFBI, JAG2, ADAMTS1, CDH2, GADD45A, NT5DC2, CAV1, PITX1, LMCD1, SNAI2, HS3ST3A1, LAMC2, LRIG1, FGFRL1, LAD1, FOXD1, SLC43A3, ALKAL2, TRAM2, STMN3, ZDHHC7, DAGLB, SFRP1, TBC1D2, KCNIP3, ACTN1, TGM2, TENT5B, CD44, TMEM158, TUBB, SDC1, MAP6D1

Column: pone.0077232.s004.xlsx-VENNTURE_gene_list_DOWN-14
Genes (14): PHB2, POM121C, VARS1, UPP1, PHLDA1, VSIR, EBPL, RIPOR1, MYG1, CASZ1, LDLR, MRPL37, PDXP, STC2

Column: pone.0077232.s004.xlsx-VENNTURE_gene_list_DOWN-18
Genes (142): AGPAT1, ANAPC11, ZNRD2, PSMB8, SLPI, NEU1, APH1A, TMEM141, NMB, GLB1L2, ZDHHC12, CTSZ, PYCR1, MRPS12, FURIN, CCDC71, TAP2, STRA6, BSG, C11orf68, ID1, CALR, NABP2, SCARB1, KLK5, INHBB, SLC6A8, SLC8B1, HYAL2, SLC2A6, SLC4A2, NECTIN2, MESP1, G6PC3, RPP25L, TINAGL1, KLK10, PLPPR2, MICALL1, SLC29A3, PSMD3, PPP1CA, RHOD, GFUS, PCK2, ALKBH7, NOTCH1, LPCAT3, ADAP1, TMEM177, RPS28, CHCHD5, HYOU1, POMGNT2, SIGMAR1, SERINC2, NTN1, NUP210, CUTA, CLPTM1, ADAM15, SLC29A1, NFKBIB, MAG, PTGES, ORAI1, YIF1B, NDUFB7, ADIRF, SLC35A4, CRB3, NDUFA3, PORCN, RBM42, DXO, MRPL53, MIEN1, TMEM187, SSR2, TRAF4, STEAP3, IGFBP6, ANTKMT, F11R, SLC39A1, SLC16A3, NDUFA11, PLPP2, ELOVL1, SNX8, CLDN7, SPNS1, AP1M2, KLK8, PCNX3, ECI1, TAP1, SLC52A2, AP1S1, FASTK, CTH, ATG9A, PODXL2, DOLK, GIT1, ATN1, NDUFA13, EDF1, ST14, MCOLN1, SLC6A9, OTUB1, MST1R, POLR2I, ABHD16A, MUL1, RFXANK, PSPH, CYB561A3, ERGIC3, TMED1, ATP6V0B, PRKCSH, TMEM79, TSPO, APRT, PIGS, KRT80, SLC16A5, CHPF, TECR, DPM2, MBOAT7, PSMG4, NAA38, AUP1, P3H4, DAG1, TMEM147, PSORS1C2, SIL1, TMEM63A

Column: pone.0077232.s004.xlsx-VENNTURE_gene_list_DOWN-19
Genes (5): UBTD1, PRRC2A, EXTL3, SHMT2, LTBP3

Column: pone.0077232.s004.xlsx-VENNTURE_gene_list_DOWN-22
Genes (9): CERS2, TNFRSF18, B9D1, GJA5, PHETA1, DPM3, MARCHF6, CLOCK, CLIC1

Column: pone.0077232.s004.xlsx-VENNTURE_gene_list_DOWN-23
Genes (13): SAPCD2, MRPL21, TOMM5, NMU, UBE2C, PIMREG, MRPS2, ATP5MC1, TYRO3, RBM14, CDCA3, NME1, SARS2

Column: pone.0077232.s004.xlsx-VENNTURE_gene_list_DOWN-24
Genes (11): MSLN, EMP3, ITGB5, ITGA3, NFIX, LMNA, WNT7A, GAS6, DBN1, LTBP2, SERPINE2

Column: pone.0077232.s004.xlsx-VENNTURE_gene_list_DOWN-25
Genes (13): COL6A2, ZYX, CCN1, RPS6KA4, PLEC, CHST3, SLC16A2, CDSN, NOG, LAMB3, KRT5, LETM2, TAGLN

Column: pone.0077232.s004.xlsx-VENNTURE_gene_list_DOWN-27
Genes (8): SLC39A4, LRWD1, SLC25A19, HMBS, RPLP1, MRPL12, MYC, EIF6

Column: pone.0077232.s004.xlsx-VENNTURE_gene_list_DOWN-28
Genes (15): EEF1A2, GJB3, FAM20C, DHCR7, FZD2, CHST14, KCNJ4, CCN2, TRIOBP, ETV4, CDA, MARCHF4, TSPAN4, FGFBP1, BCL2L1

Column: pone.0077232.s004.xlsx-VENNTURE_gene_list_DOWN-29
Genes (42): PRSS3, S100A3, DLK2, GPC1, TNFRSF12A, WNT5B, MYEOV, NCLN, RNF26, POLR1H, S100A16, AXL, PVR, COX6A1, ENG, INF2, KRTAP2-1, GPRC5A, PLAT, ITGB4, COL6A1, KISS1, TMEM109, PKMYT1, KRT34, OLFML3, SLC3A2, EBP, NDUFB9, SUSD2, L1CAM, SLC38A10, MALL, CD320, PHPT1, SLC1A5, CLDN9, SFN, SLC7A1, CALHM3, TIMP3, TUFM

Column: pone.0077232.s004.xlsx-VENNTURE_gene_list_DOWN-30
Genes (43): IPO4, SLC19A1, BRI3BP, CENPM, TLCD3A, CLPP, MICA, SNRPB, EXOSC5, SRM, TRIM28, BOP1, PLK1, NPM3, TMEM39B, TUBA1A, S100A13, TK1, PA2G4, RPS15, PRMT1, WDR74, MYO19, RUVBL2, DDX39A, DEF8, TTLL12, FOXM1, NUDT1, MRPS24, PDCD2L, RPS21, GAL, MRPS18B, SIVA1, PXMP2, FJX1, PLP2, MRPL11, BYSL, MRPL2, AURKB, IFRD2

Column: pone.0077232.s004.xlsx-VENNTURE_gene_list_DOWN-31
Genes (54): DMKN, VARS2, COTL1, UCK2, LOXL1, MAD2L2, FOXQ1, IER3, CDCA8, DYSF, HBEGF, MSRA, PODXL, FBL, NPRL3, CENPV, ADSL, ADISSP, SEC14L1, SRPX2, WNK4, CARD10, FLNC, TOX2, LDLRAD3, TEAD4, NDUFAF2, CALB2, EPHA2, PRMT5, DUSP5, TRAP1, DLGAP4, MT1A, COL13A1, RPLP0, KIFC1, MCM5, ADORA1, SPC24, CDC20, ADORA2B, ADAM19, CCDC86, IL13RA2, ETV5, ADRB2, DUSP14, POLD2, CYP26B1, CHCHD10, LAT2, FOSL1, HMGA1

Column: pone.0077232.s005.xlsx-commonly_down_vs_2D-Unnamed_0
Caption: hormone and growth factor signaling when cells are cultured in 2D (files S4 and **S5**)  IPA pathway analysis of gene expression changes. Sheet 1: Commonly downregulated genes in all of the 3D models and xenografts compared to the 2D cultures Sheet 2: HER2 is the most significantly changing up-stream regulator in xenografts when compared to 2D. Sheet 3: The canonical pathways that changed the most in xenografts compared to 2D cultures: the interferon pathway and the PI3K pathway. Interferon signaling is upregulated in polyHEMA cultures compared to xenografts. Sheet 4: Top five changing molecular and cellular functions. Sheet 5: IPA top changing upstream regulators in PH7d versus 2D7d. PTEN is significantly activated in polyHEMA.(XLSX)  Click here for additional data file
Genes (67): MDK, SNAI2, NTN1, MECOM, HOXA13, IRF2BPL, TCF21, SND1, DCN, RETN, CIP2A, CXCL12, HIPK2, DICER1, ITGA6, SMAD4, TNFSF12, TGFB1, GAS6, F2, SGK1, MIA, VIM, AGT, IL5, NRF1, ERBB2, IGFBP5, COPS6, EGFR, FBN1, MZF1, PTGER2, BMP10, LRRC26, ERBB4, TP63, ETS1, TXNIP, SHH, VTN, HGF, SYVN1, FOSL2, FOSL1, MXI1, SMAD3, PDE4D, SOX10, HOXD10, TFAP2B, LEP, GLI1, CTNNB1, TNF, BRD2, TGFB3, ZEB1, ACVRL1, GDF2, GNRH1, ZNF217, GLI3, MED23, ARHGAP24, ACSL5, AFP

Column: pone.0077232.s005.xlsx-xeno_vs_2D_upstream_regulators-Unnamed_0
Genes (251): ATF5, WDR5, SP1, MAX, RPTOR, LTA, RETN, GDF2, IFNA21, EDN1, STK11, MYC, IL6, CXCL12, POFUT1, SMARCA4, NKX2-3, CDKN2A, BRCA1, F2, CAMKK2, ID1, PGR, MDK, TP63, TLR3, KLF2, FKBP5, STAT3, ADGRL2, TNFSF10, BMP10, IGF2, TNK2, VEGFA, BMP2, CD40LG, CD9, IL27, TBK1, FDPS, TIAM2, SPARC, RAF1, SPTAN1, ALYREF, TGFB1I1, EGF, IFNL1, ACTB, IFNA2, SCNN1B, CTBP1, OSM, ARRDC3, IFNA7, ZIC1, TRPC6, SLC29A1, IL1RN, IRF7, TMPRSS4, IL13, NOTCH1, HOXD3, ABLIM2, VTN, FCER1G, TPPP3, IFNE, RIGI, SBDS, EIF2AK2, MED23, SYVN1, ESR1, TGFB1, IL5, CHI3L1, DCN, MAPK1, PATZ1, NRF1, HIF1A, ZNF217, PPARG, APP, NEDD9, IFNL2, SRF, PTGS1, PPP1R3A, NDFIP2, SGK1, ZMIZ1, MIA, RBM5, CSRP3, SND1, CCDC80, AFAP1, TGFB3, PARP9, DOT1L, IFNK, GFAP, LRP5, FCGR2B, PDE4D, PRR13, KDM5B, LLGL1, PRMT6, COL18A1, GGT7, IGF1, FBXO44, LGALS3, HGF, CCL3, SPRED2, SMAD3, FLNA, TGFB2, SMARCC1, IFNA6, HDAC10, ZAP70, IRF9, SOCS1, ITGB3, IL2, SOCS3, HRAS, EDN3, IFNA16, TNF, MAPK3, SPDEF, CCN5, SIN3A, TREM1, USP18, ANGPTL4, CAV1, TP73, NME3, IFNA14, HSD11B1, JAK1, TYROBP, MNT, HDAC6, ABRA, ERN1, MAP4K4, ACVRL1, SART3, IFNA5, LEP, FGF2, WNT5A, HSF4, TCF21, PTEN, HNRNPA1, BRD2, IRF2BPL, EPAS1, JARID2, IRF3, ELF3, KDM4C, AKT2, IFNA10, HLA-B, NCSTN, IFNLR1, DISC1, SUZ12, ISG15, RARB, RRM2, ERBB3, RNF14, IL1B, NR3C1, SNAPC5, FBN1, ABLIM3, SNAI1, EGFR, KLF5, SP3, IFNA17, DROSHA, EBI3, CDH1, SMARCA2, APOC1, CCN1, MMP8, HOXA4, EPB42, IFNA8, ERBB2, WNT3A, PLAUR, TERT, SIN3B, GGN, KRAS, CD28, SMARCB1, VCAN, PELP1, BMPR2, CLDN2, TGFBR2, HOXA9, IL1A, SFTPA1, CERS2, COPS6, IFNA4, IL12RB1, DICER1, STAT1, ARHGDIG, ZNF148, PXN, AZGP1, BAG1, ACVR2A, TRIB3, ITGB1, CLDN7, CTNNBIP1, GRK3, VHL, APAF1, CEBPA, SCNN1G, GNL3L, MYCN, GAPDH, STAT2, GH1, EGR1, PARK7, TAB1

Column: pone.0077232.s005.xlsx-xenograft-Unnamed_0
Genes (17): IFITM1, HSP90AA1, SFN, ITGB1, STAT1, YWHAB, IFI35, IFIT3, EIF4EBP1, IFIT1, ITGA5, TAP1, OAS1, MX1, PTEN, IFNGR1, PSMB8

Column: pone.0077232.s005.xlsx-PH_vs_2D_upstream_regulators-Unnamed_0
Genes (534): IFNW1, STAT5B, TFAP2A, FGF2, ATF3, FOS, MAPK9, MARCHF8, SRRM1, PNPT1, PNRC1, HSPB3, ADAM15, PRL, PIAS3, TLR9, EBI3, HSD17B4, USP19, IKBKB, MMP8, FANK1, ENC1, TNFSF15, CAMKK2, NFIX, ACVRL1, HMGCR, SERPINF1, SFRP4, CSF3, TERT, OSM, PTTG1, IFNA7, ZNF184, IL1A, SMARCB1, AR, NEDD9, IFNA17, WT1, TRPM2, BCAN, PRG3, TNFSF12, PGF, TRIM63, HNF4A, MAD2L1, CXCL12, AGT, LMNA, SP3, DHX58, TRAF2, AP2A1, IFNL2, MLLT3, SQSTM1, ESR1, EP300, MAP3K8, TEAD4, IFNAR2, RORA, KSR2, PROK1, NTN1, SMAD2, PGRMC1, CYP2J2, KIF26B, WNT5A, LPL, FH, SNAI2, S100A8, IFNE, MAP2K7, ABCB7, RALA, F3, POLR2A, RFXAP, PIAS2, IRF6, SLC5A8, TPSD1, TRAF3, PRDM1, JUND, MZF1, NR4A1, DKK3, PMF1, JUN, SFTPA1, MUC1, IL26, SMARCA2, VEGFA, VHL, TBK1, KLHL2, HDAC3, RELA, EGR1, CD44, IFNA16, MAP2K1, STAT2, JUNB, MAPK3, DDX3X, APEX1, TUBB3, CBX5, STAT3, BRAF, IFNA2, FOXO3, ERC1, MAP3K14, PTGER4, IRF2, LEP, CFTR, USP18, CXCR4, HSPB6, MED23, MAP3K3, GGN, RALB, UBA1, TLR7, STRAP, SLC39A13, IL6, IFNA14, SENP6, IL22, FASLG, FCGR2B, INHBA, BRCA1, MAP3K11, EPB42, NFYC, SSRP1, BACH1, DUSP1, DDX17, HRAS, HIC1, FKBP5, PI3, ETV4, PSMC3, PELI2, ANGPTL4, TNFRSF8, EGFR, ADGRL2, ADIPOQ, OAS1, MEP1A, DEK, ISG15, ENTPD1, DDB1, AFP, HDAC6, PPRC1, CBX8, NDRG2, CDKN1A, CDKN2A, C5, AP1M1, KLF2, CLDN7, CBX1, MAP2K6, VCP, IL36A, ZNF300, TFAP2B, EGF, HDAC10, NPC1, GLI1, BMP7, SBDS, IFNA21, LAT2, TSC22D1, APC, CRTC1, IL20RA, KCNMA1, DMAP1, IFNK, IL1RN, LIF, TGFBR2, MXI1, ARRDC3, F2RL1, PARP9, CHFR, FBN1, GALNT3, ACTA2, CHRM4, TAB1, RIGI, BCL10, EID2, S100A9, IFNA10, REL, TGFB1, ABLIM3, TGFA, MYC, KRAS, PLAAT4, IFNA6, ERBB3, NLRP10, IL10, STK17A, TAF9, CNTFR, TNFSF10, FTMT, CDH3, AFAP1L2, EIF2AK2, MAPK15, LTF, TWIST2, MAFG, PRLH, NKRF, PTEN, IRF2BPL, IRF9, BORCS8-MEF2B, NTRK2, KNG1, IGBP1, SENP5, HDAC1, TCF21, CUX1, RAC1, BMX, GNLY, FCGR2A, IFNLR1, RUNX2, CD14, EZH2, CXCL8, POU6F1, MAPK7, RUNX3, CD28, ERBB4, KHDRBS1, AKT1, ARNT, ATM, IL1B, SRF, GAPDH, WDR5, ARTN, NLRP12, ANP32A, TF, ELK4, AHR, MYCN, PRKCA, NFKB1, CD40LG, IGF1, IRF5, PPP5C, TLR4, ZAP70, ETS1, E2F5, XIAP, CD40, SMAD3, CSRP3, KITLG, HBB, IKBKE, IFNL1, TAP1, SMPD1, STAT1, CACTIN, PACS2, DUSP16, ACTB, SMAD1, TRAF7, ZEB1, TP63, FOLR1, SOCS1, NKX2-3, ALB, DDX5, NOTCH1, FBXO44, IL32, MAX, TNFRSF12A, BRD2, LRP5, EDN1, MAD2L2, IL12RB1, E2F4, FOXM1, IFNA5, ZNF433, SLC25A4, HOXA5, PIK3CG, TNFSF11, GAS6, CDK1, TRADD, SATB1, IFI30, PLA2G1B, TGFB3, CDH1, SPHK1, PRPF4, AGER, COL17A1, RAF1, PRKD2, SPDEF, S100A6, E2F1, PDIA3, PTGS2, MAP2K4, IFNA8, ROCK2, SOCS3, HERC5, APP, CHI3L1, C3, FCER1G, CSF2, MAPK1, PLG, TNF, LPAR2, PTH, CLEC11A, PLA2G2A, NFKBIA, IL17RA, LBP, FDPS, NR3C1, F2, PPP1CA, IRF7, RNF187, JAK1, HDAC2, TNFRSF1A, PPARA, MTOR, LRRC26, RANBP9, NFKBID, CD99, HLA-B, SYK, PROS1, IKBKG, COPS6, IRF8, F7, FOXO4, MAPK10, CTNNB1, FOSL2, TONSL, IL2, RGCC, CDX2, IL15RA, FUT7, SIRPA, CD300LF, TAF4B, CYLD, TMEM9B, SMARCA4, CCN2, PPARG, ARHGDIG, KIT, ABLIM2, TICAM1, PLA2G4A, GGT7, NUBP1, CCN5, SYVN1, PRKCE, SP1, IL18BP, TP73, TNFRSF10B, FGF18, PLAG1, TANK, SRSF1, CHUK, APOA2, CFL1, TPPP3, RGS6, DPP3, MAPK8, PGR, CKAP4, OTUD7B, PRR7, FOXO1, IFIH1, RFXANK, SOX11, WNT2, CYSLTR2, SUPT16H, NFKB2, IRF3, PIK3CD, DUOX1, IL27, GLIS1, JDP2, PRKCZ, KAT2B, KDM5B, MYD88, P2RY6, SMAD7, ABRA, GLI3, HDAC9, FOSL1, BLVRA, GALNT6, IL1R2, NFE2L2, ADRM1, IFNA4, TREM1, TGFBR1, TRPC6, AIMP1, ARHGAP24, BCL3, MED14, VIM, PCBP2, RFX5, GRP, HABP2, CREBBP, KLF5, ERBB2, TLR3, FLII, HIF1A, SNAPC5, HGF, PTGER2, RARB, BCL2A1, CCL21, RBM5, TCF4, CCL5, TRA2B, N4BP1, IL17A, IAPP, ABCC1, F10, ATF2, FANCC, NLRC5, CIITA, MAVS, CHGA, THPO, IFI16, RNF216, FASN, NRF1, XAF1, NHERF1, CAMK2G, GNL3L, IRF4, PRKCD, CDK9, FRAT1, FAS, RBL1, FTL, SENP7, CEBPA
